Source: Rummagene, which extracts columns of genes from supplementary tables. Genes are given as human symbols even where the study used another organism, and not in the table's order.

Genes (193): ABCA3 ABCC8 ACP3 ADA2 AFAP1L2 AFF2 ANKS6 ANXA5 APOBEC3A APOLD1 ARL5C ARMCX1 ARNT2 BMP3 BTNL9 CARNS1 CCDC136 CD151 CD1C CD1D CD37 CDA CDC42EP3 CEBPB CEP295NL CLMB CLMP CNN2 CNTN2 COL27A1 CR1 CR2 CSF1R CST3 DAPK1 DENND5B DMPK DMWD DNAI7 DNPH1 DYNLT4 EMCN EPAS1 EPHA2 ESM1 FAM174B FCGR3B FCN1 FCRLA FGD4 FGFRL1 FHAD1 FNDC10 FZD6 GALNT12 GJB2 GJC1 GLT1D1 GNAZ GNG11 GOLGA8S GPR141 GPR171 GPR176 GXYLT2 GYPC HCK HK3 HLA-DQB2 HLA-DRB5 HMX3 IFIT2 ITGA8 ITGAM JAG2 JPH4 KHDRBS2 KIAA0513 KIF13A KIR3DL2 KLK2 LAMA2 LEPR LHFPL6 LILRA5 LILRB3 LRP1 LRP3 LRP4 LRRC25 LRRC70 MAMLD1 MARCHF9 MCAM MCRIP2 MED12L MFGE8 MMP9 MN1 MNDA MPEG1 MPO MSR1 MYBPC2 MYRIP NEGR1 NIBAN2 NRGN NRP2 NXPH3 OLAH OSBPL5 P2RY14 PADI4 PALS2 PCCA PCSK6 PDE4A PDE9A PDGFA PER3 PI16 PI4K2A PLB1 PLBD1 PMEL PPP2R2C PRAM1 PRX PTHLH PTP4A3 PTPN3 PTPRJ RAB31 RAB40B RAMP1 RASGRP4 RASIP1 RFLNB RGS18 RGS2 RHOBTB2 RNF144A RXRA RYK S100A11 SAMD11 SCUBE3 SFXN1 SGCB SGSH SH3PXD2B SHB SHISA2 SHROOM3 SIGLEC10 SIGLEC14 SIGLEC5 SIPA1L2 SIX3 SIX5 SLC2A5 SLC4A8 SNTB1 SNX25 SPIB SPON1 SPRED1 TBL1X TBXAS1 TCL1B TMCC3 TMEM132B TMEM72 TNFRSF11A TRIB2 TSPAN9 UBE2E3 USP53 USP6 VENTX VNN2 VWA5B2 WARS1 XDH XIRP1 ZBTB16 ZC3H12C ZDHHC1 ZFYVE9 ZNF154 ZNF318 ZNF358
Column: 41375_2023_2058_MOESM2_ESM.xlsx-Supplementary_Table_S5-Supplementary_Table_S5_-_Differentially_expressed_genes_in_DNMT3B-rearranged_dic_9_20_-positive_ALL
Caption: = 35; 68.6%, or MRD-SR (n = 16; 31.4%) (Table 1 and Supplementary Table **S1**)  Supplementary Tables

Genes (190): ABCA3 ABCC8 ACP3 ADA2 AFAP1L2 AFF2 ANKS6 ANXA5 APOBEC3A APOLD1 ARL5C ARMCX1 ARNT2 BMP3 BTNL9 CARNS1 CCDC136 CD151 CD1C CD1D CD37 CDA CDC42EP3 CEBPB CEP295NL CLMB CLMP CNN2 CNTN2 COL27A1 CR1 CR2 CSF1R CST3 DAPK1 DENND5B DMPK DMWD DNAI7 DNPH1 DYNLT4 EMCN EPAS1 EPHA2 ESM1 FAM174B FCGR3B FCN1 FCRLA FGD4 FGFRL1 FHAD1 FNDC10 FZD6 GALNT12 GJB2 GJC1 GLT1D1 GNAZ GNG11 GOLGA8S GPR141 GPR171 GPR176 GXYLT2 GYPC HCK HK3 HLA-DQB2 HLA-DRB5 HMX3 IFIT2 ITGA8 ITGAM JAG2 JPH4 KHDRBS2 KIAA0513 KIF13A KIR3DL2 KLK2 LAMA2 LEPR LHFPL6 LILRA5 LILRB3 LRP1 LRP3 LRP4 LRRC25 LRRC70 MAMLD1 MARCHF9 MCAM MCRIP2 MED12L MFGE8 MMP9 MN1 MNDA MPEG1 MPO MSR1 MYBPC2 MYRIP NEGR1 NIBAN2 NRGN NRP2 NXPH3 OLAH OSBPL5 P2RY14 PADI4 PCCA PCSK6 PDE4A PDE9A PDGFA PER3 PI16 PI4K2A PLB1 PLBD1 PMEL PPP2R2C PRAM1 PRX PTHLH PTP4A3 PTPN3 PTPRJ RAB31 RAB40B RAMP1 RASGRP4 RASIP1 RFLNB RGS18 RGS2 RHOBTB2 RNF144A RXRA RYK S100A11 SAMD11 SCUBE3 SFXN1 SGCB SGSH SH3PXD2B SHB SHISA2 SHROOM3 SIGLEC10 SIGLEC14 SIPA1L2 SIX3 SIX5 SLC2A5 SLC4A8 SNTB1 SNX25 SPIB SPON1 SPRED1 TBL1X TBXAS1 TCL1B TMCC3 TMEM132B TMEM72 TNFRSF11A TRIB2 TSPAN9 UBE2E3 USP53 USP6 VENTX VWA5B2 WARS1 XDH XIRP1 ZBTB16 ZC3H12C ZDHHC1 ZFYVE9 ZNF154 ZNF318 ZNF358
Column: 41375_2023_2058_MOESM2_ESM.xlsx-Supplementary_Table_S5-Unnamed_1
Caption: = 35; 68.6%, or MRD-SR (n = 16; 31.4%) (Table 1 and Supplementary Table **S1**)  Supplementary Tables

Paper: PMC10681884
